Paper: PMC12127631 (part 4 of 12)
Gene lists read by software from the paper's tables and supplementary files (Rummagene). Names were converted to human gene symbols, whatever the organism studied; row order is not kept.

Column: mmc3.xlsx-4-gene
Genes (2330): USP34, SMARCAD1, RARS2, MAP3K7, CYTIP, WDR20, AKNA, GABPB1, PRDM4, CEP350, HEATR5B, ANK3, OTULIN, UPF1, RSBN1, SUCO, TMEM259, PPP6R2, EIPR1, ACAP1, KCNAB2, RAPGEF6, MECP2, BDP1, RASGRF2, NFATC2IP, USP33, DIAPH2, TTBK2, IL27RA, ITFG1, PSMA1, DCAF16, RBM27, ITK, PLCG1, UBAC2, MAP3K1, DCAF10, CUL3, DMTF1, TRDMT1, NAT10, PIGN, WBP1L, ANKRD12, GNAQ, KIAA0825, CLSTN3, ARL15, CEMIP2, APC, ZNF44, ZNF335, SUPT3H, ETNK1, SNX13, PLEC, GLS, RBM41, PTPN7, PPA2, S100PBP, SLC30A6, APPBP2, XPR1, SLC4A7, STYX, KMT2C, TTLL3, UBP1, VTI1A, PHTF1, EVL, PITRM1, PRP4K, INTS4, TXNDC11, LMF1, UBR3, YES1, HIF1AN, RAB6A, TTI1, SETD2, MEAK7, KMT5B, ABHD13, TAPBP, MIOS, PPIL3, PHF21A, LRRC41, ZNF544, VPS13D, TPP2, MED14, HERC4, ETFDH, KDM4A, TRAF3IP3, HELB, TSTD2, PTEN, RSF1, PPHLN1, HTT, BRD1, ACAP2, SEC22C, SKIC3, AXIN1, TOP3A, TTC19, PIK3C3, ACSF3, DCAF1, MON2, ZNF654, FYN, FUBP1, CARD11, CEP97, UBE2K, WSB1, CDC42SE2, NDFIP1, PRKDC, FAM222B, LPCAT3, LRRFIP2, WHAMM, ZNHIT6, RAB11FIP2, NF1, WRN, TBC1D32, CDR2, USP9Y, PDSS2, BICRAL, IL12RB2, SLMAP, DIP2A, MAPKBP1, AGPAT3, TBC1D1, KDM2B, FYCO1, TPD52, ZMYM2, MVB12B, GALNT3, LARP4, PDE4D, SZT2, FMNL1, TCERG1, BRD4, CRTC3, ANKFY1, EDEM1, ASPSCR1, CORO7, NFKBIZ, SPATA13, FTO, TOP2B, GRAMD1A, XPNPEP1, PPIL2, ACBD6, CHCHD3, KIAA0319L, TRAPPC10, CMTR1, SNX4, BCKDHB, ZC3H7A, BRWD1, ERICH1, COG6, KANSL1, TAMM41, ATXN2, RALGDS, TMEM161B, PRKRIP1, SEC24B, PREX1, RCSD1, WDR26, CMC1, FCHSD2, ALG8, GOLGB1, GDAP2, SECISBP2, FAM13B, ATP2B4, USP49, XPOT, ATP8A1, RNF38, GRAMD1B, ZNF638, CNOT9, RBM4, TASOR, VKORC1L1, FOXK1, UBE3D, NTAQ1, VPS36, UXS1, RNF144A, ANO10, MIER1, GMDS, RSPRY1, ELMO2, FAM53B, GOPC, DENND6A, DHX36, CREBBP, FAM168B, LARS2, XPNPEP3, TRIP12, LPIN1, ANKRD44, INO80D, RABGAP1L, MAP2K5, BTRC, SKI, PHTF2, USP9X, ZBED5, NPAT, PIAS1, LRRN3, SNRNP200, TENT4B, NRF1, UBE2O, IARS1, AHCYL2, TBC1D19, DPH6, WDR7, KMT2D, PWWP2A, FLI1, KLHL20, WASHC1, LEMD3, TDRD3, KCTD9, ZBTB11, ELMO1, RNF213, MTO1, AFG2A, PBX4, NCOR1, STK10, KMT2B, SLC38A1, CNOT11, SEC63, PYHIN1, KPNA5, GALM, OFD1, RSU1, SPTAN1, PRMT9, BATF, TRAT1, KYAT3, RC3H1, MTMR2, ATF2, ZBTB40, SGPP1, SLC30A7, SLC7A6OS, HBS1L, STX16, SPEN, KDM7A, RBM33, ARHGEF3, VPS41, CDIN1, JAK3, UBE3A, FAM91A1, FLOT2, MGAT4A, OGDH, PTAR1, ZMYM5, LMBR1, CCND3, TSC1, BLTP3B, EGLN3, TGFBR3, KAT6B, PTPRC, SLC35F3, CDC37L1, EWSR1, CFLAR, DNM1L, MED13, FBXL17, BLCAP, PSTPIP1, PPP3CA, HEXD, PTPN1, TFG, GIGYF2, ZNF75A, SEC24C, ELL, MCF2L2, MLLT10, GIMAP5, MIDEAS, DENND4C, NUP98, SLAMF1, ZAP70, RALGAPB, NGLY1, IPCEF1, ELMOD3, CARNMT1, SLC20A2, CCDC57, TMEM106B, PLPP1, STAMBPL1, GSDMB, MAN1C1, PDS5A, DHX35, NFE2L3, OGA, FOXP1, ZNF592, BRF1, SENP1, BCL2, HAPLN3, CASP2, AOPEP, ZC3HAV1, CDKAL1, GOLGA1, RAD50, TRIM33, NDEL1, COX10, ARFGEF1, GBF1, OPA1, ATRX, MSH3, SCLT1, SYMPK, USP24, CSGALNACT1, HDAC8, PARP4, AKAP8L, TRAPPC11, ELP4, SYNRG, MMP25, STIM1, BTAF1, STX3, XIAP, BRD10, MICAL3, SKAP1, UHRF2, SLC7A5, ESYT2, SLC7A6, LRRC40, CPLANE1, ZBTB20, CNST, SYNJ1, STAG1, SPOCK2, LATS1, NBAS, IQCB1, TMX3, RNF145, INTS9, CCAR2, FUBP3, KLC1, DHDDS, NMT2, RAP1B, ZNRF2, STAG2, DIAPH1, SUPT5H, PCCA, MTA3, POLR2J3, TENT2, TIAM1, ZDHHC17, COA1, STAM2, NNT, DYRK2, WDR74, DCAF6, GNG2, TRAF3, RNF166, QRSL1, MT-CO1, INPP5D, UBAP2, PTPN4, MT-ND6, NCOA5, DOP1A, PDE7A, MDFIC, SNED1, TRAF1, PDK3, KIF21B, PELI1, TRAF5, CCDC32, SIRT7, SLFN13, C6orf89, MFSD11, ABHD18, BBX, GTF3C1, TRNT1, LRBA, PRRC1, DELE1, EPS15, TRIM66, NAP1L4, MARK4, PPP2R5C, KLF12, SEL1L3, MAPK9, TTC39C, FAM133B, SPPL3, GOSR2, LARP4B, RB1, MVP, PIK3CD, TMEM65, FHIT, MTMR1, THEMIS, DNAJC10, TLK2, JAZF1, EXT1, CHIC2, UBE2W, FBXW8, GAB2, MAPKAP1, TMEM245, CRACR2A, CAMK4, IBTK, TMEM156, CNTRL, CYBC1, SERINC5, RANBP9, N4BP2L2, SENP5, ZNF277, CDK12, ASXL1, MCM9, NADSYN1, SLC9A7, ARHGAP15, MBNL1, RERE, INPP5A, FARS2, GALC, SORL1, SH2D3C, TMEM135, PLEKHM3, ECD, TXLNG, C19orf12, ARHGEF1, PRKCB, CCNL1, AGO3, SRPK2, CCDC6, VPS50, BBS9, MT-ND2, SNRK, CATSPERB, KANSL3, TRANK1, PPP2R5E, ODR4, TMEM165, TRPM7, RALGAPA1, DHX57, STK4, LUC7L3, TGFBR2, PBXIP1, ZNF394, AFF4, DGKD, RNF157, SATB1, PAPOLG, ARFGEF2, PUS7L, CHD6, APOLD1, STRN3, TOR1AIP1, DOCK8, COMMD10, PXN, MAP3K4, ATOSA, VEZT, ZNF506, RBM5, ERBIN, NCOA3, AP3M2, UBTD2, CCNL2, MR1, GLG1, GRK5, MCCC1, ZMYND11, ANKRD36B, TMEM168, MYB, POGZ, PI4K2B, PPP1R10, BRAF, FOXO1, FNBP1, TANGO2, MAPKAPK5, DENND4A, ZSWIM8, HDAC4, PTPRA, POM121C, MAX, MAPK8, IVNS1ABP, GBP2, ATP10A, RNF115, TNKS, MGAT5, NFAT5, RNF111, REEP3, DCLRE1C, WIPF1, EIF2AK3, ZNF586, PURA, RBM12B, SINHCAF, KATNAL1, AMMECR1, PPP1R9B, MTAP, ATXN7, DDX17, AKT3, CCZ1B, IRF3, PTPN9, ARGLU1, TAF1, IL4R, LARP1B, LRP8, LRIG2, PAG1, ZNF124, ZBTB24, SLC35A1, ZRANB2, ODF2L, SLC25A32, CNOT6, WDFY1, THUMPD2, GPATCH2L, MBD5, XPO7, PTPN22, ELOVL6, BCR, CHD7, DNHD1, STK17B, ICOS, LAG3, EPC2, TAF15, KLHDC4, GORASP2, NLK, L3MBTL3, RCL1, RAB11FIP3, IL16, NPLOC4, NSRP1, SPG11, ATG16L1, DUSP4, CSNK2A1, RNF149, ZNF251, PSME4, ARL5B, AHRR, RANBP3, NUP153, GPR68, SACM1L, CCDC97, SMC5, WDR33, ANKHD1, CD96, AP5Z1, ATAD2B, PPP6R3, TAF2, ZNF26, CAMK2D, RNGTT, CABIN1, SLFN12L, SPIN1, CSNK1G3, ANAPC1, NDUFAF5, SELENOI, LANCL1, ITPR2, HECTD1, AATF, ULK4, CROCC, PTPN2, TMC8, MTR, MSL2, FAM149B1, N4BP2, SAMD9L, SLC2A1, ZCCHC7, DNAJC11, ARL17A, IPO8, PTPN11, ANKRD11, ATF6B, SMAD3, WWP2, MIGA1, PPAT, CAND1, IFT80, AGK, FAM193A, HECTD4, ANXA6, SUSD6, ARID5B, HS3ST3B1, PPP1R12A, CERS6, TTC27, LNPK, MTF2, EPB41, NSUN6, ARSG, PIK3R1, CEACAM21, ELK4, TSPAN14, VAMP4, MYO1F, ZKSCAN1, CMSS1, NIPBL, CASK, TNK2, PCNX4, ZBTB1, TMEM131L, MTA1, CASP8, FOXK2, NCBP1, KRI1, ARHGEF18, KCNQ1, DYRK1A, LETMD1, SELENOO, ALG13, PEX13, LRPPRC, ESCO1, CPSF6, AP2B1, CTDP1, RELCH, NIN, SENP7, NEDD1, KLHL18, PROSER1, SLC35D4, SCAF8, TM2D1, LENG8, PKN2, RUBCN, ACTN4, FBRSL1, CCNC, TAF8, RPS6KA3, CDK17, NSMCE2, GABPB2, SERGEF, ELP3, RASAL3, DIDO1, YLPM1, ATXN7L1, SYNE2, CARD8, TRAPPC6B, IKZF3, RNF216, CCDC146, ZNF107, PIK3C2A, UBASH3A, SETDB1, NMRK1, PPM1K, POLK, RABEP1, ANAPC10, ZNF652, USP10, ADCY7, VPS54, PIGU, EPC1, GNB1, IFNAR2, ATAD1, FBXO11, CELF2, RPAP2, COG5, ZNFX1, SFMBT2, BPTF, UBR1, EDRF1, ORC2, ZNF207, TTN, EMSY, CAPN7, TASP1, TOM1L2, YME1L1, ZC3H4, MB21D2, SGSM3, ZBTB43, WDR36, SLC30A9, KAT6A, KCTD13, FHIP2A, NAA35, ANKRD26, ZNF280D, CDC27, HERC2, ZNF100, TMEM181, UBA3, BCAS4, ABHD17B, DYM, UBE3C, SNTB2, ABHD3, CLEC2D, GLCCI1, BTBD10, MTM1, IKBKB, EEIG1, HERC1, PHLPP1, EP400, POC5, AEBP2, STARD4, SYTL2, NR2C2, PRIM2, HIBADH, CYP20A1, REXO1, PPP4R3A, IMMP2L, CLYBL, SCMH1, POLG2, SEPTIN6, GATAD2B, MGA, PIP5K1A, TBC1D20, PRKX, ZNF282, PHF3, KCMF1, RECK, ZNF708, UIMC1, ZXDC, ECE1, GPRIN3, SSBP3, MAP3K3, CCAR1, TCF12, PGPEP1, GCH1, PRKAR2A, DPP4, NF2, BIRC3, MTX2, TBC1D5, NEK1, WDR89, MCTP2, SLA2, PABIR2, RB1CC1, BTBD9, CCNY, ELP2, ZHX3, XPO5, TVP23C, LRIG1, DNAJC1, SLC25A12, UGGT1, ATP11B, PIK3R4, SLC7A1, SP140, FAF1, USP28, INVS, VWA8, TAOK3, ZFR, AQR, HK1, NEK7, SMARCAL1, PNN, CUL4A, CLOCK, VPS13A, SLAIN2, NLRP1, DOCK2, PPP4R3B, FAM120A, PUM2, REV1, ANKRD13C, RASA1, EZH1, NME7, RBL1, AGTPBP1, RCHY1, QTMAN, SGMS1, SMARCA2, ST8SIA4, TRIM4, AKAP10, ATF7IP, TUBGCP4, CCDC14, LCLAT1, METTL25, LYST, HDGFL3, TATDN2, TTC17, SP100, GPR171, COPA, RBM19, IL2RA, ZNF507, GPR174, TNF, NDFIP2, IL12RB1, AAK1, TAF3, LPAR6, SP110, ST7L, MIA2, CNOT1, RPRD2, CRBN, SLC35H1, LCOR, MAN1A1, MAST4, TIAM2, HSH2D, ZMYM4, PIEZO1, NELL2, FOXN2, PMS2, RMC1, NOTCH1, PAM, METTL14, HGSNAT, HIBCH, MED15, STAU1, PIBF1, SLC30A5, ZNF644, SEC22A, NR2C1, TXK, SLC12A6, PCM1, TAPT1, SIPA1L1, DLG1, TTC33, RPS6KC1, CENATAC, MINDY3, TRAPPC8, CD226, KIFAP3, CEP43, SMG5, FBH1, MIB1, ZNF101, RNF169, PRRC2B, RBM25, SLC35A3, CNOT4, LCK, VPS26C, GAPVD1, BIRC6, ECPAS, GTPBP1, TRMT10B, SIL1, JAK1, TUG1, STX17, ZHX2, DCTN4, PDE3B, PPP1R12B, CD247, ARMH3, ERAP2, PPP1R21, BCOR, SMURF2, SRPK1, VPS13C, RAB29, RLF, RFX3, RUNX3, ZNF518A, PDS5B, ADNP2, KPNA6, CYRIB, CHD3, HYCC2, NUFIP2, LCP2, ENTPD1, MT-ND1, MAU2, XPO4, CCDC186, TXNDC15, ZC3H18, STK38, LMBRD2, MARK2, GMEB2, MFHAS1, LSM14A, DSTYK, ARHGAP4, TTC39B, ARHGEF12, GOLGA4, VCPIP1, SLAIN1, RBBP6, STK24, RPTOR, NCK1, CLIP4, CDYL, WDR44, RPRD1A, ST6GAL1, PIGK, POLR1C, SLC35B3, TBCD, RNF125, PCNX1, ADARB1, TRIM37, KLHL2, KBTBD2, BCL2L1, ZNF398, MBNL2, TRAF2, DDHD1, RAB2B, UBR4, TSPOAP1, WWOX, KLHL22, RGS9, NCOA1, FURIN, AAGAB, RAD51B, TRAPPC9, PRH1, PIP4K2A, FBXW11, RBL2, THOC2, NLRC5, TNFRSF4, RBM10, EXOC6B, CREB3L2, GATAD2A, ATP2C1, STAT4, KLF13, HLCS, NKTR, KIF21A, IGSF9B, MPHOSPH9, HACL1, FRA10AC1, TAB3, STAM, STAT3, ZBTB2, EXOC6, ABCB7, CCDC12, ENTPD4, TMEM41B, MPZL3, RIPOR2, SEPTIN9, PIAS2, ARHGAP35, USF3, TMC6, AKAP11, BCL2L13, ATM, YAF2, PHF2, WDR73, CSTF3, PSPC1, TMEM260, ZFAND6, FBXW7, ZNF791, WWP1, SLC25A26, FNBP4, EFR3A, CSNK1G2, DOCK11, RHOH, ADGRG5, KLHL5, CCDC66, PNKP, PRKAA1, ST3GAL2, EFL1, ATE1, AP5M1, C2CD3, RIN3, VMP1, NFRKB, DNM2, PIKFYVE, CBLB, PAN3, ORC4, TRIT1, FAF2, ZNF292, TMEM209, HIVEP1, HYCC1, RASSF5, ZNF75D, PDHX, SAMSN1, LNPEP, USP20, TANGO6, CDC14A, QTGAL, PPP3R1, EMB, MAPRE2, XPO6, EIF4E3, MARK3, KDM5A, BTN3A1, RNF185, MINK1, MAN1A2, CLSTN1, PPWD1, UNK, SYNE3, PUM3, CAMKMT, ATR, SLC16A7, LPP, GON4L, UTRN, ATP6V0A2, SLC9A6, PDCD6IP, BOD1L1, XYLT1, CHD1, RMND1, KANTR, TNRC6A, VOPP1, FKBP5, INTS7, HELZ, GRIPAP1, ERMP1, TSPAN5, TRIP4, MT-ATP8, PRKACB, NFX1, REST, RPE, SUN2, KLRK1, ITPKB, FLT3LG, TNRC6C, UEVLD, SLC39A10, IDE, ANKRD36C, TOGARAM1, PRDM10, GALNT10, SENP6, PI4KA, MAPK14, MACF1, ANKH, ZNF91, CD2, RASSF3, ZNF700, CWF19L2, UMAD1, PLCL2, PARP12, AK3, ARHGEF6, MT-ATP6, ERP27, ANKRD17, RFTN1, MAP3K14, TASOR2, CD69, SMAD2, DDB2, STX18, OSBPL2, BRWD3, LDAH, PKD2, MED17, ABCC1, ENOSF1, EIF4G3, PHF20L1, YTHDC2, LSG1, UBE3B, ZNF236, PAXBP1, SLC25A51, PPP1R16B, UPF2, MAN2B2, MED27, JAK2, FAM3C, TANK, CSTPP1, GSK3B, SPTBN1, CDK6, ATG14, GAK, ZDHHC2, GTF2I, KDM4C, MYH9, KDM6A, IPO11, MAP4K4, KSR1, RASA3, PPP3CC, DZIP3, NUP160, PRORP, CLIP1, SLC35E1, JADE1, KDM5B, MYCBP2, ARMC8, CSNK1G1, SRSF11, IRF4, CUL1, CRYBG1, SMC6, SHQ1, NVL, NSD3, MDN1, P2RY8, GNPAT, CCDC7, ADAM19, PTGER4, SLC44A2, PISD, RABL3, NEK9, TBC1D22A, SLX4IP, SLCO3A1, RBMS1, USP48, SCAMP1, SUPV3L1, STRADA, FBXW4, SNX14, CCNH, TMEM131, ANTXR2, SAMTOR, USO1, CDC73, YEATS2, GPR155, ECHDC2, RAP1GDS1, THADA, TNFRSF18, WWC3, PCSK7, AGL, RCOR3, N4BP1, SUMF1, SCFD1, ZC3H14, TGFBR1, PCGF3, TMEM178B, UBN2, ABLIM1, NCOA6, ELP1, PHYKPL, NPC1, SLC37A3, CEP95, BLZF1, TBC1D2B, BLTP1, MADD, C2CD5, NARS2, ASCC3, RIC8B, CD2AP, KMT2A, LPGAT1, ATF6, CNOT6L, SIK3, ATXN10, MFSD6, ZNF407, UTY, ABCC4, ZRANB1, HIVEP3, KLHL36, IL17RA, SNX18, APBB1IP, RAD54L2, INPP4A, BRD9, FOXJ3, FAM78A, EHMT1, MRTFA, ANKRD10, TRPC4AP, ZRSR2, ZNF37A, WDR43, EML4, CLEC16A, DUSP16, MAP4, STX8, ERAP1, PICALM, TFDP2, MNAT1, MAN1B1, TULP4, DNASE1, USP32, CHST11, GOLGA8B, STXBP5, MBTD1, TBCK, KRIT1, MORC2, ATG10, ERCC3, PLEKHA2, PPME1, KDM4B, RHBDD1, SLC12A2, VPS45, TUT4, MCPH1, PRR12, DIS3L2, GNLY, SNTB1, DDX50, SPIDR, TP53BP1, SUSD1, TRIM13, CCDC91, AKAP9, PRNP, BABAM2, MCCC2, AMFR, RAB12, RICTOR, WDR37, NUP88, QRICH1, SFXN1, SIDT1, RSBN1L, HUWE1, INTS2, LY75, TTC13, RUNX1, NSD1, CCDC88B, IP6K1, FAM117A, TMEM87A, ATG4B, IKZF1, GCN1, ARHGAP45, DOCK10, PTDSS1, ATG5, PILRB, PUS7, CEP120, NUDCD3, KIF3B, UBR5, ZNF766, UNC13D, FYB1, UVRAG, RBPJ, TMEM63A, CYLD, RYBP, PTER, RFX7, UQCC1, BICD1, NCK2, TYW1, BACH2, PUM1, DENND11, SSH2, PHF20, SREBF2, DHRSX, TMED3, ERI1, CBFB, CHD8, PRKAG1, MTMR3, TRERF1, SYNE1, METTL15, RAB43, TPK1, CD46, TM7SF3, BMAL1, ARIH1, SLC38A9, SUCLG2, TAF5L, SCAI, SUMF2, CEP164, PIGB, VPS13B, RUNX2, DENND1B, GIT2, RBM26, AP1G1, CDYL2, ATP8B4, USPL1, MAP2K1, SETDB2, GPATCH8, NUP210, SMAP1, AKAP13, RNF121, SLC25A20, PPARA, PACS1, POM121, R3HCC1L, ABTB3, NFATC2, ACAD11, MPRIP, CUL2, TMCC1, SMURF1, ARHGAP30, TNKS2, ZNF827, AUH, SOS2, ADD1, PTCD3, RNF34, RRAS2, TNFRSF8, ZBTB25, DENND3, PRKD2, SNX25, NEDD9, ZNF512, AP3B1, PHACTR4, VGLL4, CRLF3, PTK2B, MOSMO, TC2N, RABGAP1, SRGAP2C, NAF1, SLC38A10, RPS6KA5, DCP1A, LRRC8C, ESF1, RNF4, USP42, RBM6, USP36, METAP1, TRMT11, ZMYND8, AHI1, SLC1A4, ZBED4, CARS2, AOAH, SRBD1, ZC3H12D, CEP83, GPN2, XRN1, GPATCH2, SMARCC1, COP1, GARRE1, LMBRD1, FBXL20, LRSAM1, NFKB1, FBXO38, PARP15, PCGF5, KIAA1328, MDM2, UBR2, DNAJB14, SP140L, CBL, CDK7, PRKCA, GIGYF1, RASGRP1, CERS5, MAP2K4, GALNT2, MT-ND5, CLASP2, CLK1, TMEM120B, ARID3B, CDRT4, TNFSF10, TRAFD1, GPBP1L1, CELF1, NLRC3, ARID1B, MT-ND4, ITPK1, FXN, MED13L, SMG6, NT5DC1, INPP5B, PREP, ACACA, GOLM2, WRNIP1, ITGA4, NSF, CCNT2, RAB28, CRY1, TNFRSF11A, NAA16, ITCH, ENOX2, TCAIM, NBEAL2, VPS8, WASHC5, EP300, SH3KBP1, LDLR, MGRN1, GPR137B, SLFN5, VPS35L, PHACTR2, INO80, TYK2, ZNF430, EPS15L1, IREB2, CEP85L, NPEPPS, GK5, ZCCHC2, ATP8B2, ZNF148, CHD9, OTUD5, SUGP2, MYO1G, KLHL24, CLCN3, SBNO2, MAST3, MLXIP, MCOLN2, TGFBRAP1, AGPS, PPTC7, ZNF789, DPP9, ARID1A, MDM4, LUC7L2, HNRNPH1, RORA, XKR6, FBXL4, CERS4, NCALD, FAR2, ZNF141, CBFA2T2, CASD1, ZFAND3, ZFP90, NUP93, ERCC6L2, FUT8, PDZD8, GPHN, ARHGAP1, USP25, FMR1, IQGAP2, DGKE, OSBPL9, TLK1, ST3GAL5, ADNP, ALMS1, CHST12, CD4, STAU2, DAAM1, MED23, ALG9, GALNT11, ZDHHC21, ADK, INTS1, ARHGAP5, RALGAPA2, TGDS, SEC31A, AVL9, WAC, ZBTB35, STT3B, CMIP, DLST, KDM2A, MT-CO3, MAGED1, SREK1, NIBAN1, KAT2B, CEP192, SERTAD2, SEC31B, ARAP2, NOP58, PARN, ASMTL, SPN, TAF4, LRRC8D, ARID2, SS18, PMS1, JADE2, HAPSTR1, CEP104, STAT5A, NFATC3, NUP205, TRABD2A, MAN2A1, TNFSF8, SASH3, PCED1B, MTREX, ZNF831, RANBP10, RETREG1, CCDC125, ATG13, CHM, PNISR, MTMR12, ASH1L, ZNF780B, SEC23B, RTCA, ZNF431, FOXN3, SIN3A, DIPK1A, IL2RB, WIPF2, PEX6, PTBP2, RIF1, SUN1, TTC3, CEP250, EYA3, UBE2G1, APTX, ZNF721, STRN, ILRUN, TBC1D22B, AFF1, VPS39, RELL1, SLC10A7, MSI2, ARID4B, ATG2B, STK17A, GRAP2, ASCC2, STAT5B, ST3GAL1, SLC27A2, GALK2, PPP2R2A, CYTH1, NR3C1, UTP20, SLC39A11, TAB2, TRIM56, TMTC2, NISCH, TNPO1, PITPNC1, NSMAF, FAM120B, ASXL2, HDAC7, GCC2, ADAM8, PPP3CB, AHCTF1, ANKRD36, KHDC4, ATP9B, SMYD4, VCL, GPBP1, NPIPB5, BLTP2, DPYD, BICDL1, DIP2B, CDK8, RASA2, ATP11A, MCC, PRKCH, TRA2A, CD28, NAA25, VAPB, INTS10, ANGEL2, CCSER2, POC1B, ZDHHC14, OTULINL, DGCR2, PGS1, C21orf91, ADCY3, NPRL3, PEX26, ZNF609, SCFD2, ORC5, ATP2A2, ZZEF1, PRF1, ZDHHC18, TM9SF4, ANKRD13D, AGO2, BTD, LTN1, MOB3A, PSMF1, TNPO2, EEFSEC, WDTC1, RAB11FIP1, DPY19L1, TNIK, MLH3, SCLY, PRPF38B, RAB27A, ETS1, ZNF83, SEC23A, UBE2H, TBL1XR1, CLASRP, MLLT6, BRCC3, KPNA1, ZNF138, OGT, PYROXD1, KANSL2, MOGS, SFI1, E2F3, NUP54, TNPO3, SLC25A17, TMEM263, WDR70, ERN1, ZDHHC13, PPP1R12C, WASL, LONP2, CRYZL1, CAMK2G, PRR14L, CUL5, ZBTB38, SAP130, GTPBP10, SOS1, PAFAH1B1, USP15, GLYR1, MROH1, SLTM, SUGP1, UBE2G2, EXOC4, SAMD3, HPS4, ATF7IP2, TRMU, SHPRH, PTPRJ, CLASP1, ANKRD28, MTMR9, DGKH, BORCS5, LDLRAD4, CCM2, COG4, PRPF18, GOLGA3, KDM3B, HDHD2, SP4, BCL11B, TMEM62, SP3, SFMBT1, PKIA, OXCT1, DHRS7B, C1GALT1, WDR59, ZNF736, PARP14, MICAL2, LEF1, KMT2E, CCND2, TECPR1, DDX6, ZBTB44, HELQ, CD6, NCOA7, RAB3GAP2, SENP2, CDK13, PGAP1, FAM241A, ARHGEF9, ZNF800, DGLUCY, R3HDM2, KIZ, MYSM1, ZDHHC20, CRLS1, SLC71A1, SYTL1, DTNB, APPL2, CDK11A, ZNF302, TMEM154, TRAPPC13, LPIN2, SLC33A1, WDR48, MBP, SETD5, UGCG, RPRD1B, MAP4K1, CNNM2, TM9SF3, MAPK8IP3, ITSN2, RIPK1, ZNRF1, MT-CYB, TAF1D, TENT5C, AP3S2, PSD4, VAV1, ATP2A3, MKLN1, SHLD2, RNF19A, CWC27, MFSD8, TNRC6B, LRCH1, MLLT3, PHIP, PPCDC, FGGY, APOOL, ZNF714, TESPA1, GOLPH3, RIC1, MPHOSPH8, RUFY2, DENND1C, PHF14, MICU2, ALG6, DDX10, STIM2, WAPL, TES, SLC9A9, TSEN54, WNK1, DCAF5, RSRP1, SMCHD1, DCTN5, GATA3, ZNF254, CLDND1, DPP8, ASCC1, TRIM26, CLK4, ARB2A, PPIP5K2, ITGAL, FIP1L1, CRTC1, UBE4A, PRMT3, TBL1X, WDR6, GLMN, LRRC8B, TSHZ1, ARFIP1, FRS2, SEC61A1, CEP68, CYFIP2, SLC60A2, FBXO22, HIVEP2, USP47, SCYL2, ARHGAP25, EED, PCMTD1, SOCS4, PDK1, HMGXB3, TBC1D10C, ASB3, IGF2R, ZNF274, ZNF346, MYO9A, DHX15, TRIM14, SEC16A, MYO5A, KDM5C, TARBP1, ARMH4, SESN1, EHBP1, TENT4A, CWF19L1, HEATR3, GUF1, EXOC1, POT1, SLF1, RFFL, SMYD3, DIS3L, JAML, EXOC2, PATJ, PITPNB, TFRC, ZNF451, UBA6, BCAS3, TTC7A, SYTL3, GNPTAB, BMAL2, TNFAIP8, ADAM10, RETREG3, SEMA4D, TPST2, CCDC138, DGKA, ST3GAL3, PPP2R5A, ANKIB1, OLA1, PTPRK, FAM135A, RC3H2, SLC9A8, RBM39, SCML4, IQSEC1, SLC35D1, OSBPL3, MT-ND3, POLR3E, ANKRD49, SIAH2, ABCA5, BMPR1A, ELOVL5, SND1, SPECC1L, BSDC1, RFC1, IGF1R, PALM2AKAP2, PRKCQ, HMBOX1, AP4E1, PHC3, PANK2, TFCP2, SCAP, SMG7, SLC39A9, MTERF1, ACYP2, SLF2, SMG1, MAF, CDK5RAP1, DROSHA, VPS53, LRCH3, MAP3K5, TTC14, SPG7, PCNX2, TAOK1, GTF3C3, EML2, KIF3A, UBE2E1, ATXN1, INTS6, KIF2A, TCF20, DCAF8, PPP2R2D, STK39, RCAN3, AMBRA1, COG3, TOX, ARK2N, DOCK9, BTBD1, TBC1D31, TADA2A, FOCAD, GGA3, SETX, INTS6L, SEPTIN11, TBC1D14, DENND4B, CSNK1D, SFSWAP, INPP4B, UCK2, RIOX2, REPS1, PRKCI, RABGGTB, ABCD2, ZFYVE28, CHD2, TRMT61B, KIDINS220, CAB39, ABI1, CREB1, NCOA2, UBE4B, MBOAT1, PARP11, OXNAD1, NIPAL3, DECR1, NOL10, ITPR1, BIN2, NAA15, ARHGEF7, SESN3, ZFX, ZFC3H1, MAP4K5, GOLGA8A, GNE, PEX14, BHLHE40, CENPC, LUZP1, USP7, NXPE3, URI1, AKAP17A, ERCC5, ADD3, RAP1A, OSBPL8, NPHP3, PRRC2C, DEF6, TRRAP, TIA1, FGD3, EEF2K, GBP5, MT-CO2, ACVR2A, CCDC88C, DCUN1D1, CNOT2, MRRF, NUP42, NSUN3, FLVCR1, GFM2, ABCD3, LMTK2, FRYL, HACE1, NUBPL, PDSS1, TARS3, FERRY3, SLC25A46, LINS1, DNAJC5, CHFR, PPM1B, NDUFAF2, NEMF, PARP8, R3HDM1, CGAS, PHF12, ZEB1, SCAPER, CYTH4, APOL2, CHMP7, NABP1, DNMT3A, PRDM2, GCFC2, PIGL

Column: mmc3.xlsx-5-gene
Genes (669): TUBB, STRBP, TRAP1, RAD51C, NFU1, ODC1, MZT1, PPP1R10, HSP90AA1, NABP2, PPIE, PCCB, CENPW, TMEM192, EIF4A3, RPL26L1, HMGB1, GAR1, STMN1, NOLC1, JADE2, RUVBL2, ISOC2, KIF2C, SC5D, TPRKB, SLC27A4, MCM4, TECPR2, RAB11FIP3, RPS11, PHB1, MRPL27, PNPLA2, PDAP1, CCNG2, ATIC, SLC16A1, SNU13, BUB1, SNRPD1, MND1, NUDT4, SLC20A1, SMC2, RSL1D1, SRSF6, EBNA1BP2, TOB2, CCNA2, STIP1, ANKUB1, FAH, PLCG2, RPL22L1, NUCLEOLIN, RPL32, MCM7, UAP1, AP4S1, EHD1, PCGF6, SEPTIN1, HSPD1, POLA2, TNF, GEMIN6, ATF4, GADD45B, CDKN1A, MTHFD2, AHCY, AMPD3, DPP3, H1-3, MAGOHB, MED29, SLC7A5, IL2RB, PATJ, NOP16, GINS2, INTS6, PUS7, JUN, HMGA1, WDR3, MARK4, SMIM30, SLBP, RCC1, PLEC, LONP1, SERBP1, ICE2, GABPB2, ARL3, RPL22, ASF1B, APOBEC3C, ZNF143, SLC35F2, CLSPN, RFX2, EIF5A, PRPS1, H1-4, MCF2L2, RAVER1, PIGU, LRRC23, MAD2L2, TECR, TMEM106C, CEP55, PPP1R9B, INTS11, GTF2A1, CBX5, ADSL, ICMT, UBE2S, EAF2, SLC35D4, GTF3A, CCNB1, ZNF490, NOC3L, ARHGAP11A, TIGIT, KIF18A, DNAJB1, NUBP1, DHX8, PTBP1, MRPL12, DRG2, HSPE1, MAT2A, NUP155, PIEZO1, HNRNPAB, BIRC5, MED1, GPS1, LSM3, AIMP2, MICOS10, NCAPG, CARS2, IFT74, BCAT1, UBE2C, DYNLT2B, NUDT21, PUM3, CCT8, TSN, SLIRP, PRPF19, TP53, HNRNPDL, DRC9, CDKN3, MYBL2, MIS18A, RBM12, CINP, H1-2, MTRFR, FKBP4, PSMG4, LYRM7, MT-ATP8, NFIC, GRPEL1, TPX2, CROCC, CBX1, AKR1B1, RRP12, AMD1, CD70, RBM8A, SNRPE, BRD2, MRPS22, RAP1GAP2, WDR12, RPL4, NXF1, EEF2, PABIR2, PTMS, NDUFAF4, DNAJA1, TIMM50, MIF, APEH, MAD2L1, PSMG1, RFC4, LMNB1, CKS2, GNL3, RPS24, H3C4, UTP4, NHP2, HSPA4, PPAN, PTPA, SHMT2, ATP5MC1, SNRPA, TBPL1, ZNF92, SNRPF, PPA1, GSE1, CDK4, TEX30, HLTF, SNRPD2, GOT2, CCDC88B, SLC16A3, UTP20, DHCR24, MRPS33, GMNN, MFN2, FASN, RPL36, AURKB, NUF2, H2AX, LARS1, RPL23, RABEPK, RPL27A, DCAF13, CENPE, HAPSTR1, DPY30, FILIP1L, H2AC20, ACAD10, ACOT7, PGRMC1, TIMM44, SWI5, TSR1, MYC, NQO2, POLR3K, MCM5, MICAL1, TIPIN, RIC8A, SMARCA4, RPL31, H2AC6, RAD9A, DOCK3, MTA3, CFAP97, PLK3, GZMB, LIG1, HAUS1, CDCA8, EIF4A1, ESCO2, RBM15, CCDC59, ODF2, NR1H2, HSPB1, KIF14, LACTB2, LAG3, ZNF675, CCNYL1, HSPA1A, TEX14, NIFK, SRF, POLD2, IDH3A, NFKBIZ, CCT5, SNX8, CYP51A1, RPA3, GNL2, NME1, CKAP2, CCT6A, MTA2, GCH1, TOB1, SNRPN, WDR74, IMPDH2, FARSA, XPO5, WDR46, DHX33, MRPL37, NAA10, ANP32E, ABCF2, TSLIG3A, CCT3, DLGAP4, PCLAF, KARS1, OGFOD1, NDUFS5, EXOSC3, TRIM28, KPNA2, CCDC117, TIMCC, ZNF593, MAP3K11, DYNLL2, AURKA, POLR2H, PITRM1, ATP5IF1, XPNPEP3, IPO5, DUSP5, SKA2, HNRNPA1, RBBP8, ATP5F1A, EIF3J, LFNG, ZNF302, SH3BP2, SSB, NPM1, RPS3A, IMP4, FHOD1, NDRG1, RBMX, SCOC, CDKN2AIP, TKT, NDC80, RNF220, SLC12A2, IER5, CYCS, LIN7C, THAP4, ZWILCH, CTNNAL1, NFKBID, CCT7, RANGAP1, CENPU, NCAPD2, MKNK2, VDAC1, SIL1, SNRPC, TERF2, OPA3, AZIN1, CITED2, DCAF12, DDIT4, MIIP, PCNA, CDK1, RPL38, DCTD, PPP1R15A, UBE2T, EEF1B2, BRCA1, RRM1, DUS2, MT-ND6, PMS2, JPT1, PDE4D, ADISSP, WDHD1, HMMR, SLC27A2, MEI1, ZRANB3, H1-5, PPP5C, MARCKSL1, ASMTL, BRIX1, PFDN6, NLN, MEX3C, CBX4, KCTD5, PDCD5, STOML2, HOOK2, CCDC125, MSH2, UHRF1, SAAL1, TOP2A, TCOF1, ATF3, MBD3, FBL, CRKL, CLPB, SACS, CHCHD7, PRKAR1B, PRMT1, NAP1L1, UQCC5, ULK4, NMD3, WDR18, HMGB2, UTP23, NOPCHAP1, RRM2, TESC, RAD51, EEF1E1, CCP110, COMTD1, DEDD2, RAD21, TIAM2, SAE1, SRSF1, EMG1, CHEK1, PAFAH1B3, WDR4, HSPH1, DRG1, HMGN2, POLR2F, UQCC2, LSM5, SSBP1, SGTA, HAUS2, CDC20, MAP3K13, AMZ2, ERO1B, EIF5B, KIF23, RPL35, ZFY, HSP90AB1, ITPR3, TAF4B, AK2, SRM, BOLA3, ABCC4, SLC25A37, RPS20, PFDN4, HEXIM1, EIF2S2, MT-ND5, DCUN1D5, RELT, DMAC1, MTHFD1, VARS1, CENPN, IPO7, HPRT1, PTGER4, MSH6, GYS1, RUVBL1, CACYBP, SMS, ZNF398, MRTO4, PTTG1, POLR2D, TOMM40, PRIM1, NARF, LIMA1, BMPR1A, MCM2, MCUR1, MKI67, RFC2, DHFR, GGCT, CEP20, SYNCRIP, PA2G4, YBX3, PPID, DCTPP1, RAN, PPAT, SERTAD1, HNRNPA3, SLC1A5, C17orf75, RPS17, POLD3, TTC33, ALAS1, TCF3, PNKD, PSME3, TENT5C, PABPC4, CKAP2L, BATF3, LMNB2, SGO1, UBE2V2, RBBP7, NCAPH2, RABL6, DLGAP5, QDPR, RPF2, ID2, TK1, TUBA1B, SCD, SDHAF3, RANBP1, SPTSSA, HADH, KATNIP, HELLS, KNTC1, CCNB2, CKS1B, SMC1A, SRSF2, CENPF, H2AZ1, UBXN2A, CDCA5, MCM3, TZMP1, FH, HMGB3, SLFN11, MED7, HMGCS1, MMAB, EGR1, TCP1, IFRD1, JOSD1, CERS4, UTP11, CENPH, MT-ND4L, SPTAN1, SRSF7, ERCC1, TUBA4A, ZFHX3, TOMM5, KIF11, CCDC167, ABCE1, BTBD2, SSRP1, SZT2, DHX30, CDT1, NUP62, BPGM, MRPS2, NABP1, TUBA1C, MTPAP, GLO1, ACAT1, PDE4A, PPIA, CHAF1A, IDI1, HSPA8, CST7, TUBB4B, CPSF3, SERPINB9, RPL12, POLR2A, MSMO1, PRR11, RPL7L1, JPT2, ORC6, BZW2, SNRPG, CLK3, CARM1, DRC8, ADCY9, ACLY, PFDN2, LETM1, PDCD11, PDHA1, CIRBP, SRSF3, ASNSD1, BMERB1, MRPS17, SLC38A2, COQ5, HJURP, LYRM1, PMAIP1, BOLA2, ZC3H4, GRK2, ZNRD2, NASP, UBA1, BANF1, TMA16, RPS6, CENPA, RGS9, AAR2, CCT4, CHCHD10, METTL5, PRELID3B, AHSA1, TYMS, CCNG1, HIRIP3, USP5, FASTKD4, UQCRQ, GCNT1, TIMM13, TMEM120B, NOP56, PRC1, ATXN7L3, ARMH4, FARP2, PAICS, C1QBP, PLEKHO2, CDCA7
